Source: Rummagene, which extracts columns of genes from supplementary tables. Genes are given as human symbols even where the study used another organism, and not in the table's order.

Genes (8): CNNM4, CRHR1, HYKK, ITIH3, NKAPL, NSF, PLEKHM1, STAB1
Column: tp201496a.nxml--Gene
Caption: evaluated brain eQTLs that overlap with the SNPs associated with central nervous system-related phenotypes (**Table 5**)  eQTL SNP clumping regions and brain diseases from the NHGRI GWAS catalogCNNM4STAB1ITIH3NKAPLAGPHD1PLEKHM1CRHR1NSF

Paper: PMC4350525
